Gene lists read by software from the paper's tables and supplementary files (Rummagene). Names were converted to human gene symbols, whatever the organism studied; row order is not kept.

Genes (1988): A4GALT AAK1 AASDHPPT ABHD12 ABHD13 ABHD17A ABI1 ABLIM1 ABRACL ACAA1 ACAD10 ACAP2 ACAP3 ACIN1 ACTB ACTG1 ACTN4 ACTR10 ACTR2 ACTR3 ADA ADAM15 ADAM19 ADD1 ADGRE5 ADIPOR1 ADIPOR2 ADK ADPGK ADSL ADSS2 AFF1 AFTPH AGO2 AGTPBP1 AHI1 AHNAK AIF1 AIM2 AKAP13 AKAP17A AKIRIN2 AKNA AKR1A1 AKR1B1 AKT2 ALAS2 ALCAM ALKBH7 ALOX5AP ANAPC11 ANG ANKRD10 ANKRD11 ANKRD12 ANKRD13A ANKRD13D ANKRD33B ANKRD44 ANP32A ANTXR2 ANXA1 ANXA11 ANXA2 ANXA4 ANXA5 ANXA6 ANXA7 AP1M1 AP1S2 AP2A1 AP2M1 AP2S1 AP3S1 APBB1IP APBB2 APEX1 APLP2 APOD APP APPL1 AQP3 ARAP1 ARF1 ARF5 ARF6 ARFGAP3 ARGLU1 ARHGAP17 ARHGAP26 ARHGAP27 ARHGAP30 ARHGAP45 ARHGAP9 ARHGDIA ARHGDIB ARHGEF1 ARHGEF2 ARID4A ARID4B ARID5B ARL4C ARL4D ARL5A ARL6IP4 ARL6IP5 ARPC2 ARPC3 ARPC5L ARRB2 ARRDC2 ASAH1 ASL ASPH ATF2 ATF3 ATF4 ATG3 ATOX1 ATP1B3 ATP2A3 ATP2B1 ATP5F1A ATP5F1C ATP5F1D ATP5F1E ATP5IF1 ATP5MC2 ATP5MC3 ATP5MG ATP5MJ ATP5PB ATP5PD ATP5PF ATP5PO ATP6AP1 ATP6AP2 ATP6V0A1 ATP6V0D1 ATP6V0E1 ATP6V1G1 ATP8A1 ATXN7 ATXN7L3B AZIN1 B2M B3GNT2 B3GNT7 B4GALT1 BABAM1 BACH1 BACH2 BAG4 BANK1 BAX BAZ1A BAZ2A BBC3 BBLN BCAP31 BCL2 BCL2A1 BCL3 BCL7A BCL7B BCL7C BEND5 BHLHE40 BID BIN1 BIN2 BIRC3 BIRC6 BLNK BLOC1S2 BLVRA BNIP2 BNIP3L BORCS5 BPTF BRD2 BRD4 BRI3 BRK1 BST2 BTAF1 BTF3 BTF3L4 BTG1 BTG2 BTN2A2 BUB3 BUD31 BZW1 BZW2 C1QBP CAB39 CACYBP CALM3 CALR CAMK4 CAMKK2 CAMLG CAMP CAMTA1 CAP1 CAPG CAPN7 CAPZA2 CAPZB CARD11 CARD19 CASP1 CASP12 CASP3 CASP4 CASP7 CASP8 CAST CAT CAVIN2 CBLB CBX3 CCDC12 CCDC187 CCDC50 CCDC6 CCDC69 CCDC85B CCDC88A CCDC88C CCL4L1 CCL5 CCNC CCND3 CCNDBP1 CCNG1 CCNG2 CCNI CCNL1 CCNT2 CCPG1 CCR6 CCR7 CCR9 CCSER2 CCT2 CCT3 CCT5 CD14 CD164 CD19 CD1C CD2 CD200 CD247 CD28 CD37 CD38 CD3D CD3E CD3G CD40 CD44 CD46 CD47 CD48 CD52 CD53 CD6 CD63 CD68 CD69 CD7 CD72 CD74 CD79A CD79B CD81 CD82 CD83 CD86 CD8A CD9 CD93 CDC123 CDC14A CDC37 CDC37L1 CDC42 CDC42EP3 CDC42SE1 CDC42SE2 CDIPT CDK16 CDKN1A CDKN1B CDKN2AIP CDKN2D CEBPB CEBPD CEBPZ CELF2 CEMIP2 CENPM CEP85 CEPT1 CERK CERT1 CFD CFDP1 CFL1 CFL2 CFLAR CFP CHAC1 CHCHD10 CHCHD7 CHD1 CHD3 CHIC2 CHMP4B CHMP7 CHP1 CHST15 CIB1 CIMAP1B CIRSR CITED2 CKS2 CLCN7 CLEC1B CLEC2B CLEC2D CLIC1 CLINT1 CLIP1 CLTA CLTB CMC1 CMTM3 CMTM6 CMTM7 CNBP CNDP1 CNIH4 CNN2 CNOT2 CNOT4 CNPPD1 CNPY3 CNST COMMD7 COMT COP1 COPE COPRS COPS5 COPS6 CORO1A CORO1B COTL1 COX17 COX19 COX4I1 COX5A COX6B1 COX7A2 COX7B COX8A COXFA4 CPD CPSF3 CPSF6 CPVL CREBRF CREG1 CREM CRIP1 CRLF3 CRNKL1 CRTC2 CRY1 CRYBG1 CS CSF3R CSGALNACT2 CSK CSNK1D CSNK2B CSRNP1 CSRP1 CST3 CST7 CSTA CSTB CTSA CTSB CTSC CTSD CTSH CTSS CTSW CTSZ CUTA CUX1 CWC15 CXCL16 CXCR4 CXCR5 CXXC5 CYB561A3 CYB5A CYB5R3 CYBA CYBB CYBC1 CYFIP2 CYLD CYP1B1 CYRIA CYSLTR1 CYSTM1 CYTH1 CYTH4 CYTIP DAPK1 DAPP1 DBI DCAF5 DCTN3 DDHD2 DDIT3 DDIT4 DDX17 DDX18 DDX24 DDX39A DDX39B DDX3X DDX46 DDX5 DDX6 DECR2 DEDD2 DEK DENND4A DENND5B DEPP1 DERL3 DES DGKA DHRS3 DHRS7 DHX29 DHX9 DIAPH1 DIDO1 DIP2B DLGAP1 DLST DNAJA1 DNAJA2 DNAJB1 DNAJB14 DNAJC19 DNAJC2 DNAJC25 DNAJC3 DNASE2 DNM1 DNPEP DNTTIP2 DOCK5 DPH2 DPP7 DRAM1 DRAP1 DST DSTN DUSP1 DUSP2 DUSP5 DUSP6 DYNC1H1 DYNC1LI1 DYNLL1 DYNLRB1 DYNLT1 EAF2 EAPP EDEM1 EEF1A1 EEF1B2 EEF1G EEF2K EFHD2 EGFL7 EGR1 EHD1 EHD4 EIF1B EIF2AK3 EIF2S2 EIF3A EIF3E EIF3F EIF3H EIF3I EIF3K EIF3L EIF3M EIF4A1 EIF4A2 EIF4E2 EIF4G2 EIF4H EIF5 ELAVL1 ELF2 ELF4 ELK1 ELL ELL2 ELL3 ELOA ELOC ELOVL5 EMILIN2 EML4 EMP3 ENO1 EP300 EPHX1 EPN1 EPRS1 EPS15L1 EPS8 EPSTI1 ERBB3 ERGIC1 ERH ERN1 ERO1A ERO1B ERP29 ESAM ESCO1 ETF1 ETHE1 ETS1 ETS2 ETV3 ETV6 EVI2B EVL EWSR1 EZR F13A1 FAM107B FAM110A FAM111A FAM174C FAM204A FAM241A FAM32A FAM3C FAM53B FBXO34 FBXO6 FBXO7 FCER1G FCER2 FCGR2B FCHO2 FCMR FCN1 FCRL1 FCRLA FDFT1 FDX1 FEM1B FERMT3 FGR FIBP FKBP1A FKBP3 FKBP5 FKBP8 FLI1 FLNA FLT3LG FMC1-LUC7L2 FMNL1 FN1 FNBP1 FNBP1L FNBP4 FNTB FOS FOSB FOSL2 FOXN2 FOXN3 FOXO3 FOXP1 FRG1 FTH1 FTL FUOM FURIN FXYD5 FYB1 G0S2 G3BP1 G3BP2 GAB1 GAB2 GABARAP GABARAPL1 GABARAPL2 GABPB1 GADD45A GADD45B GADD45GIP1 GALNS GALNT11 GAPDH GAPVD1 GARS1 GAS7 GATA3 GBP3 GCC2 GCN1 GDI2 GGNBP2 GHITM GIMAP6 GIMAP7 GLA GLIPR2 GLTP GLUL GMFG GMPS GNA13 GNA15 GNB2 GNG11 GNG2 GNG5 GNPTAB GNS GON4L GP9 GPATCH8 GPBAR1 GPCPD1 GPR183 GPR65 GPRIN3 GPSM3 GPX1 GPX4 GRAP2 GRB2 GRK2 GRK5 GRK6 GRN GRSF1 GSE1 GSTK1 GSTM4 GSTP1 GTF2A2 GTF2H1 GTPBP8 GUCY1B1 GUK1 GZMA GZMB GZMM H1-10 H1-3 H1-4 H2AC20 H2AC6 H2AJ H4C8 HACD4 HBB HBP1 HBS1L HCK HCLS1 HCST HDAC1 HEBP1 HERC1 HERPUD2 HEXB HGS HHEX HIC1 HIF1A HINT1 HINT2 HIP1R HM13 HMCES HMGA1 HMGB1 HMGB2 HMGN3 HMOX2 HNRNPA1 HNRNPA2B1 HNRNPC HNRNPDL HNRNPH1 HNRNPH2 HNRNPH3 HNRNPK HNRNPR HNRNPU HNRNPUL1 HOOK3 HOPX HPCAL1 HPS3 HSD17B11 HSD17B4 HSH2D HSP90AA1 HSP90B1 HSPA4 HSPA5 HSPA8 HSPA9 HSPD1 HSPH1 HYI IAH1 ICAM1 ICAM3 ID2 ID3 IDH2 IDO1 IER3 IFI16 IFI27L2 IFI30 IFI6 IFNAR2 IFNGR1 IFNGR2 IFRD1 IGBP1 IGF2R IGFLR1 IKZF3 IL10RA IL13RA1 IL16 IL17RA IL1B IL2RG IL4R IL7R IMPDH2 ING2 INKA1 INPP5D INPP5K INPPL1 INSIG1 INTS6 INTS8 IPMK IQCB1 IQGAP1 IQSEC1 IRAG2 IRAK3 IRF1 IRF2BP2 IRF4 IRF5 IRF8 IRF9 ISCA1 ISCU ISG20 IST1 ITCH ITGA2B ITGA4 ITGA6 ITGAE ITGAX ITGB1 ITGB2 ITGB7 ITK ITM2A ITM2B ITPK1 ITPKB ITPR1 ITSN2 IVNS1ABP JAGN1 JAK1 JARID2 JPT1 JTB JUN JUNB KAT6A KAT6B KBTBD2 KDELR1 KDELR2 KDM2A KDM2B KDM4B KDM5A KDM6A KDM6B KIAA0040 KIF20B KIF2A KIFBP KLF10 KLF11 KLF13 KLF2 KLF3 KLF4 KLF6 KLF9 KLHDC3 KLHL2 KLHL6 KLRB1 KLRK1 KMT2C KMT2E KPNB1 KRAS KXD1 LAMP1 LAMTOR1 LAMTOR4 LAPTM4A LAPTM5 LASP1 LAT2 LBH LBR LCK LCOR LCP1 LCP2 LDHA LDHB LEF1 LENG8 LEPROTL1 LGALS3 LGALS3BP LGMN LIMD2 LIMK2 LIMS1 LITAF LMBRD1 LMNA LMO2 LMO4 LPAR2 LPGAT1 LPIN1 LPIN2 LPXN LRP1 LRRC25 LRRC8C LRRFIP1 LRRFIP2 LRRK1 LSM10 LSM14A LSM4 LSM6 LSP1 LST1 LTA4H LTB LUC7L3 LUZP1 LY86 LYN LYSMD3 LYST LYZ MACROH2A1 MAD2L2 MADD MAFB MAFF MAGT1 MAN1A2 MAP1LC3A MAP1LC3B MAP2K2 MAP2K3 MAP3K1 MAP3K3 MAP3K8 MAP4K1 MAP4K2 MAP7D1 MAPKAPK3 MAPRE2 MARCHF2 MARCKSL1 MAT2A MATR3 MBD3 MBD4 MBNL1 MBNL2 MCL1 MCUB MDH2 MDM2 MDM4 MED10 MED25 MEF2A MEF2C METRNL MFNG MGAT1 MGAT4A MGST3 MIDEAS MIDN MIEF1 MIER1 MIF MILR1 MIMS2 MKNK2 MKRN1 MLLT11 MMD MOB2 MOB4 MORC3 MORF4L1 MPC2 MPHOSPH8 MPIG6B MPP7 MRFAP1 MRI1 MRPL23 MRPL33 MRPL34 MRPL41 MRPS15 MRPS23 MRPS35 MRPS6 MS4A1 MS4A7 MSMO1 MSN MT-ATP6 MT-ATP8 MT-CO1 MT-CO2 MT-CO3 MT-CYB MT-ND2 MT-ND4 MT-ND4L MT-ND5 MT-ND6 MT1E MT2A MTCH1 MTDH MTHFD2 MTIF2 MTMR14 MTMR3 MTPN MTRF1L MTRFR MTSS2 MVB12A MVP MXD1 MYADM MYDGF MYH9 MYL12B MYL6 MYL9 MYLIP MYO1C MYO1F MYO1G MYO9B MZT2B NAA10 NAA20 NAA38 NAAA NADSYN1 NAMPT NAP1L1 NAP1L4 NAPA NARF NCAPH NCF1 NCF4 NCK1 NCLN NCOA3 NCOA4 NCOR1 NCOR2 NDEL1 NDFIP1 NDUFA1 NDUFA5 NDUFA6 NDUFAF3 NDUFB10 NDUFB11 NDUFB2 NDUFB4 NDUFB7 NDUFB9 NDUFC2 NDUFS6 NDUFS8 NDUFV2 NDUFV3 NECAP1 NECAP2 NEDD9 NEK6 NEMF NFATC2 NFE2L2 NFIL3 NFKB1 NFKB2 NFKBIA NFKBIB NFKBID NFKBIE NFU1 NGLY1 NHERF1 NHP2 NIN NINJ1 NKG7 NKIRAS1 NKTR NME2 NOC3L NOCT NONO NOP53 NOP58 NOTCH2 NPC2 NPM1 NPTN NR1D1 NR2F6 NR4A1 NR4A2 NRBF2 NRBP1 NRG1 NRGN NRIP1 NRROS NSA2 NSD1 NSF NT5C NT5C3A NT5DC1 NTAN1 NUAK2 NUB1 NUBP2 NUCB1 NUCKS1 NUDT21 NUDT3 NUDT4 NUFIP1 NUFIP2 NUMB NUP62 NXF1 NXPE3 OAZ1 OCIAD1 ODC1 OGA OGFR OGT OPTN OS9 OSBPL11 OSBPL8 OSER1 OST4 OSTC OTULIN P2RY8 P4HB PABPC1 PAFAH1B1 PAIP2 PAK2 PARP1 PARP6 PARP8 PAX5 PBXIP1 PCBP1 PCED1B PCM1 PCMT1 PCNP PDCD10 PDCD4 PDCD5 PDCD6IP PDE4B PDIA6 PDLIM1 PDLIM2 PDRG1 PEA15 PEBP1 PECAM1 PELI1 PEPD PER1 PET100 PF4 PF4V1 PFDN2 PFKFB3 PFKL PFN1 PGD PGGHG PGK1 PGLS PGM2L1 PHACTR1 PHC3 PHF1 PHF6 PHIP PHPT1 PHTF2 PIAS1 PICALM PID1 PIGS PIH1D1 PIK3AP1 PIK3CD PIK3IP1 PIK3R1 PIK3R5 PIKFYVE PILRA PIM3 PISD PKN1 PKN2 PLA2G15 PLAC8 PLBD1 PLCG2 PLD3 PLD4 PLEC PLEK PLEKHB2 PLEKHF2 PLEKHG1 PLEKHO1 PLEKHO2 PLIN2 PLK3 PLP2 PLXNB2 PM20D2 PMAIP1 PNISR PNN PNOC PNPLA2 PNPLA6 POLR1D POLR1H POLR2E POMP POU2AF1 POU2F2 PPBP PPDPF PPIA PPIB PPIG PPIL4 PPM1J PPM1M PPP1CA PPP1CB PPP1CC PPP1R12A PPP1R15A PPP1R18 PPP1R2 PPP1R35 PPP1R9B PPP3CA PPP3CC PPT1 PRAG1 PRDM2 PRDX1 PRDX5 PRDX6 PRELID1 PREX1 PRKCB PRKCH PRKRA PRKX PRMT2 PRMT3 PRNP PRP4K PRPF38B PRPF40A PRPSAP2 PRR13 PRRC2B PRRC2C PRXL2A PRXL2C PSAP PSEN1 PSENEN PSIP1 PSMA2 PSMA3 PSMA6 PSMA7 PSMB1 PSMB10 PSMB3 PSMB6 PSMB7 PSMB8 PSMB9 PSMD12 PSMD6 PSMD7 PSMD8 PSME1 PSME2 PSTPIP1 PSTPIP2 PTAFR PTGER4 PTGES3 PTK2B PTP4A2 PTPN1 PTPN2 PTPN6 PTPRC PTPRCAP PTPRE PTPRJ PTTG1IP PVRIG PXK PYCARD PYURF R3HDM4 RAB11A RAB11B RAB11FIP1 RAB18 RAB1A RAB22A RAB24 RAB2A RAB30 RAB31 RAB32 RAB4A RAB5C RABAC1 RABGAP1L RABGEF1 RAC2 RACK1 RALA RALGPS2 RALY RAMP1 RAMP2 RAN RAP1A RAP1B RARA RASA2 RASGEF1B RASGRP1 RASGRP2 RASSF1 RASSF5 RB1 RB1CC1 RBBP6 RBCK1 RBIS RBM15 RBM17 RBM33 RBM38 RBM39 RBM8A RBMS1 RBPJ RBX1 RCOR3 RCSD1 RDH5 REEP5 REL RELL1 RELT RERE RESF1 RETN REXO2 RFTN1 RGCC RGS1 RGS10 RGS16 RGS18 RGS19 RGS2 RGS9 RHBDD2 RHEB RHNO1 RHOA RHOB RHOF RHOG RHOH RILPL2 RIN3 RIOK3 RIPK2 RIPOR1 RIPOR2 RNASE4 RNASE6 RNASEH2B RNASET2 RNF114 RNF13 RNF130 RNF138 RNF144A RNF145 RNF149 RNF19A RNF213 RNF216 RNPC3 RNPEPL1 ROCK1 ROGDI RORA RP2 RPIA RPL10 RPL10A RPL12 RPL13 RPL13A RPL15 RPL18 RPL22 RPL22L1 RPL23A RPL24 RPL26 RPL27 RPL27A RPL28 RPL3 RPL31 RPL32 RPL35 RPL35A RPL36AL RPL37A RPL38 RPL39 RPL4 RPL5 RPL6 RPL7 RPL7A RPL8 RPL9 RPLP1 RPN1 RPN2 RPS12 RPS13 RPS14 RPS15 RPS16 RPS17 RPS18 RPS19BP1 RPS2 RPS20 RPS21 RPS23 RPS24 RPS26 RPS27A RPS27L RPS28 RPS29 RPS3 RPS3A RPS4X RPS5 RPS6 RPS6KA3 RPS6KA5 RPS6KB1 RPS6KC1 RPS7 RPS8 RPS9 RPSA RRBP1 RSF1 RSL24D1 RSRC2 RSRP1 RSU1 RTF1 RTN3 RUBCN RUBCNL RUNX3 RWDD1 S100A10 S100A13 S100A4 S100A6 S100A9 S1PR1 SAMHD1 SAMSN1 SAP18 SAR1B SARAF SARS1 SASH3 SAT1 SATB1 SBF2 SCAMP2 SCAMP5 SCAND1 SCARB2 SCIMP SCML4 SCN2A SCP2 SCPEP1 SDCBP SDF2 SDHAF4 SEC11A SEC11C SEC14L1 SEC31A SEC61B SEC62 SECISBP2L SELENOH SELENOT SEM1 SEMA4B SEMA4D SENP2 SEPTIN2 SEPTIN5 SEPTIN6 SEPTIN7 SEPTIN9 SERINC1 SERP1 SERPINA1 SERPINB1 SERPINB9 SERTAD1 SERTAD2 SERTAD3 SESN1 SESN3 SETD1B SF1 SF3A1 SF3B1 SFSWAP SFT2D1 SGK1 SH2B2 SH3BGRL SH3BP1 SH3BP2 SH3BP5 SH3GLB1 SH3KBP1 SHARPIN SHISA5 SHOC2 SIGLEC10 SIGLEC6 SIN3A SIRAL2 SIRT7 SKAP1 SKP1 SLA2 SLC11A1 SLC12A6 SLC25A3 SLC25A37 SLC25A4 SLC25A43 SLC25A6 SLC29A1 SLC2A3 SLC31A2 SLC38A1 SLC38A2 SLC3A2 SLC40A1 SLC41A1 SLC43A2 SLC44A2 SLC6A6 SLC9A9 SLTM SMAD2 SMAP2 SMARCA2 SMARCA4 SMARCA5 SMARCB1 SMARCE1 SMC6 SMCHD1 SMIM1 SMIM14 SMNDC1 SMOX SMS SNAP23 SNAP29 SND1 SNRK SNRNP70 SNRPA1 SNRPB2 SNRPD2 SNU13 SNW1 SNX10 SNX11 SNX2 SNX29 SNX3 SNX4 SNX5 SNX8 SNX9 SOAT1 SOCS1 SOCS3 SOD2 SON SORL1 SOX4 SP100 SP110 SP140 SPAG9 SPCS1 SPCS2 SPCS3 SPECC1L SPI1 SPMIP1 SPN SPOCK2 SPSB3 SPTAN1 SQSTM1 SREK1 SRGAP2 SRGN SRI SRM SRP14 SRPK2 SRRM1 SRRM2 SRSF10 SRSF11 SRSF4 SRSF5 SRSF7 SRSF9 SSH2 SSNA1 SSR1 SSR2 SSR3 SSR4 SSU72 ST3GAL1 ST3GAL5 ST6GALNAC4 ST8SIA4 STAG2 STAMBPL1 STAT1 STAT5A STIM2 STK10 STK17A STK17B STK38 STX10 STX11 STX12 STX7 STXBP2 STYXL1 SUB1 SUCLG1 SUCLG2 SUMO1 SUMO3 SUN2 SUPT4H1 SURF4 SWAP70 SYAP1 SYF2 SYK SYN1 SYNE1 SYNE2 SYNE3 SYNGR2 SYNJ1 SYNJ2BP SYTL3 SYVN1 TACC1 TAF1D TAF7 TAGAP TAGLN2 TALDO1 TAMALIN TANK TAOK3 TAPBP TAPBPL TARDBP TBC1D1 TBC1D10B TBCC TCF25 TCF4 TCF7L2 TCIRG1 TCP11L2 TEC TENT5A TENT5C TERF1 TERF2IP TES TESC TESPA1 TGFB1 TGFBI TGFBR2 TGFBR3 TGS1 THBS1 THEMIS2 THOC2 THUMPD2 THYN1 TIAL1 TICAM1 TICAM2 TIGAR TIMCC TIMP1 TIPARP TKT TLE1 TLE2 TLK1 TLN1 TM2D3 TM6SF1 TMBIM6 TMC6 TMCO1 TMED10 TMED3 TMED5 TMEM106C TMEM11 TMEM123 TMEM127 TMEM131 TMEM131L TMEM14B TMEM201 TMEM219 TMEM243 TMEM258 TMEM273 TMEM40 TMEM50A TMEM50B TMEM59 TMEM87A TMOD3 TMSB10 TMX1 TNF TNFAIP2 TNFAIP3 TNFRSF13B TNFRSF14 TNFRSF1A TNFRSF1B TNFRSF25 TNFSF12 TNFSF13B TNIK TNIP1 TNIP2 TNNI2 TOB1 TOM1 TOMM20 TOP1 TOPORS TOR1AIP1 TOX2 TPD52L2 TPI1 TPM3 TPM4 TPP1 TPR TPRA1 TPT1 TRA2A TRA2B TRABD TRAF3 TRAF5 TRAF7 TRAFD1 TRAM1 TRAPPC2L TRAPPC5 TREML1 TREX1 TRIB2 TRIM72 TRIP12 TRMT112 TRPM7 TSC22D3 TSC22D4 TSPAN14 TSPAN3 TSPAN33 TSPO TSPYL2 TTC17 TTC39C TTF1 TUBA1A TUBA4A TUBB TUBB1 TUBB2B TUBB6 TUT4 TUT7 TWF2 TXNIP TXNL1 TXNL4A TYROBP U2SURP UBA2 UBA52 UBA7 UBAC2 UBB UBE2B UBE2D1 UBE2D3 UBE2E2 UBE2E3 UBE2G2 UBE2I UBE2J1 UBE2L3 UBE2R2 UBE2V1 UBL3 UBL5 UBXN1 UBXN6 UCP2 UFC1 UHMK1 UHRF2 UNC119 UPF3A UQCRH UQCRQ URGCP USP15 USP22 USP3 USP36 USP4 USP47 USP48 UTRN UVRAG VAMP3 VAMP5 VAMP8 VAPA VASP VAT1 VCAN VCP VDAC1 VDAC2 VDAC3 VEZF1 VIM VMO1 VOPP1 VPS26A VPS28 VPS37B VPS4A VPS4B VSIR VTI1B WAPL WAS WASF2 WASL WBP2 WDFY4 WDR5 WDR74 WDR83OS WIPF1 WIPI2 WNK1 WSB1 XBP1 XPC XRN2 YBX1 YEATS2 YIPF5 YJEFN3 YPEL3 YPEL5 YTHDC1 YWHAB YWHAE YWHAH YWHAZ YY1 ZAP70 ZBED1 ZBTB16 ZBTB32 ZBTB43 ZBTB7A ZC3H10 ZC3H12A ZC3HAV1 ZDHHC3 ZEB1 ZEB2 ZFAND5 ZFAND6 ZFC3H1 ZFP36 ZFP36L1 ZFP36L2 ZFR ZFYVE21 ZNF106 ZNF22 ZNF267 ZNF292 ZNF296 ZNF326 ZNF331 ZNF394 ZNF506 ZNF581 ZNF644 ZNF703 ZNF706 ZNF749 ZNFX1 ZNHIT1 ZRANB2 ZRSR2 ZYX ZZEF1
Column: mmc3.xlsx-GeneList-Data_S5_Gene_list_from_transcriptome_analysis_Related_to_Figure_2
Caption: See also **Data S5**  Data S5. Gene list from transcriptome analysis, related to Figure 2

Paper: PMC8135257
